Paper: PMC3335059
Gene lists read by software from the paper's tables and supplementary files (Rummagene). Names were converted to human gene symbols, whatever the organism studied; row order is not kept.

Column: pone.0035262.s004.xls-Combined-Gene
Caption: criterion described in Materials and Methods, we flagged 22 nucleotide positions as candidate SNVs (**Table S2**)  Candidate single nucleotide variants revealed by next-generation sequencing.(XLS)  Click here for additional data file
Genes (6): NF1, TP53, EGFR, IDH2, PTEN, PIK3CA
